Paper: PMC12529403
Gene lists read by software from the paper's tables and supplementary files (Rummagene). Names were converted to human gene symbols, whatever the organism studied; row order is not kept.

Column: ao5c07951.nxml-1-component; ao5c07951.nxml-2-component
Genes (8): C4A C3 C5 C2 C6 C12orf57 C9 C7
